Paper: PMC7428467
Source: Rummagene, which extracts columns of genes from supplementary tables. Genes are given as human symbols even where the study used another organism, and not in the table's order.

Column: BRB3-10-e01735.nxml--Gene_s
Caption: SNPs from the previous literature were not genotyped within the ALSPAC sample (rs93434 and rs45494**2**)  Reading disability‐associated SNPs identified with the ten largest main effects by elastic net modelMSANTD1DCDC2ZNF165KIAA0319.CNTNAP2GRIN2BUSP12CYP19A1,MIR4713HGDNAAF4NEDD4LTHAP7‐AS1,AC002472.2HIST1H1BTDP2
Genes (11): CNTNAP2, DNAAF4, KIAA0319, ZNF165, USP12, H1-5, TDP2, DCDC2, GRIN2B, NEDD4L, MSANTD1
